Paper: PMC6072164
Source: Rummagene, which extracts columns of genes from supplementary tables. Genes are given as human symbols even where the study used another organism, and not in the table's order.

Column: mmr-18-02-2079.nxml--Gene_name
Caption: at 37°C, 5 sec at 85°C, hold at 4°C. Primer sequences are listed in **Table I**  Primer sequences for the targeted proteinsTRIP12NDUFAF3KDSRSURF6KIF5BGMPSDDAH2SSRP1HIST1HICH1F0
Genes (9): SSRP1, NDUFAF3, KDSR, DDAH2, TRIP12, GMPS, H1-0, KIF5B, SURF6
